Paper: PMC9900322
Gene lists read by software from the paper's tables and supplementary files (Rummagene). Names were converted to human gene symbols, whatever the organism studied; row order is not kept.

Column: cd-22-0210_supplementary_tables_s1-s4_suppst1.xlsx-Table_S4-Ensemble_ID; cd-22-0210_supplementary_tables_s1-s4_suppst1.xlsx-Table_S4-Gene_Symbol
Caption: Supplementary table S1 shows all rRNA 2’-O-methylation sites identified in human AMLs. Supplementary table S2 shows dynamic rRNA 2’-O-methylation sites in each DyMeC cluster. Supplementary table S3 shows the location of rRNA 2’-O-methylation static sites in ribosome regions. Supplementary table S4 shows proteins with altered translation after FBL knockdown  Click here for additional data file
Genes (346): PDIA6, CARHSP1, ARID3B, PEX14, PRNP, DOT1L, VEZF1, TES, CLU, IGFBP2, EXT2, HERC5, DUSP22, MNDA, VAV3, PDLIM5, CANX, LDB1, PPP1R7, VPS50, PLXNB2, ENTPD6, SRGN, WDFY2, ITPR2, CCSAP, LRIF1, TACC1, RCBTB2, CITED2, ZNF777, RPS6KB2, CLGN, NCF4, CD33, CAB39, B2M, TMA7, SPARC, LIMA1, MBNL1, PRKRA, EPDR1, NQO1, LLGL1, ASH2L, UQCC1, RASAL3, STAT5B, TIPE2, FAU, RAB6B, PYCARD, FERMT3, MAP4K1, AIF1L, NLK, LMNA, BAZ1A, DCUN1D5, CTSF, GFOD1, C1QTNF4, ME2, IGFBP4, DCTD, HDLBP, HSP90B1, CORO1A, FDFT1, LRRFIP1, PIKFYVE, GPCPD1, KBTBD2, RAB5B, SCUBE1, APP, ATL3, DIPK2A, IL27RA, CYTL1, PIK3AP1, TRIM25, CCNA2, ELP2, LOXL2, LIMS1, PRTFDC1, LCP1, EIF5, NCF1, LHPP, DNAJB11, VLDLR, ACTR3, CD4, CDH3, ADO, XRCC5, SAMSN1, PKN2, CCP110, MTMR4, EIF1AX, SLC1A4, RPGR, TRIP12, ANKZF1, JARID2, TRAPPC6B, MPO, RNASE2, RPS18, RANBP2, DFFA, SSBP3, NRP2, FOXC1, CAST, NOPCHAP1, ANXA5, KNTC1, RPS19, FBN2, ANXA2, CTSG, ENG, FLNA, HJURP, RNF149, SATB2, EIF2B3, LGR4, RCSD1, MCRIP1, KBTBD6, ROPN1L, SPINT2, STAT1, PIK3C3, PHF20L1, TRIM21, TUBA4A, DNPEP, GCA, RBMXL1, JAK3, PDIA4, IGLL1, BDH2, STXBP1, CD44, PPT2, KLHL13, DPYSL2, SELENOS, ALS2, SEC24D, ADAM22, BLMH, L2HGDH, MYDGF, IRS2, SOS1, CST7, AAMP, RTN4, ZBTB10, ARPC2, RNF25, SIRT1, ETFDH, NTNG2, DNAJB9, RDH10, PRSS21, SNX33, CENPV, TBX1, TK1, SUCLG2, ARFRP1, PPIL1, HERPUD1, LGALS1, HK2, PDLIM1, EFCAB14, ILKAP, ACSL3, OGFOD3, FSTL1, MTAP, SMPDL3B, ANKRD50, C4orf33, ARPC1B, IFRD1, ARHGEF40, ERG, GMPPA, C2orf69, VDR, INPP5D, NUCB2, RANBP9, TAP1, CLIC1, PBX2, SERPINA1, ITM2C, POGLUT2, HMGN5, TPM4, WDFY4, SLC7A5, SP100, LRPAP1, KLF3, SLC3A2, LPCAT1, STAT6, GLIPR2, EPB41L2, FLI1, CFL2, LGALS3, USP37, DDX27, RTKN, PHGDH, KLHL6, GPC4, SLC38A10, DHRS9, NXF3, HINT3, RNF138, LRRC58, SNCA, HNRNPA3, SCLT1, STAT5A, RASSF5, PYGB, MIOS, CALR, DGKG, SYNPO, PSMB9, CARS1, NCF2, ABCE1, DGKE, SLC25A20, RAC2, TMEM126B, LRRC42, CNTRL, S100A9, GNG2, LRRC8C, PPIB, CARM1, CFAP97, BCORL1, IQSEC1, GSN, MANF, DPP7, RPS13, MAP4K3, EMILIN2, KCTD12, IQGAP1, MTSS1, BARD1, NLRC3, ANKRD22, SERPINB9, DDX10, PPIC, LOXL3, COMMD8, PTPRE, MAML3, FASTKD2, CNKSR3, BCL2L11, ADK, UNC13D, HEBP2, AUP1, RPS15A, CEP57, DNAJC3, TMEM59, FASN, CKAP4, PLCH1, TBPL1, BBX, APOBEC3F, SIRAL2, HDDC2, BMPR2, GATA2, CRELD2, PDIA3, KDM1B, SIX4, S100A10, TRAF6, NRROS, RBM14, AFDN, ZYX, NAF1, ATIC, UGDH, RAB8A, RPS27, BPGM, RPS16, CFLAR, AGFG1, P3H4, PIK3CD, PGD, GNPTAB, GORASP2, RASSF2, TLE3, COMMD4, H2AZ2, MGLL, CSTA, KBTBD7, PWP2, DTYMK, LOX, CCND2, HEATR3, ARSA, PPIL3, MLC1
